Source: Rummagene, which extracts columns of genes from supplementary tables. Genes are given as human symbols even where the study used another organism, and not in the table's order.

Genes (1243): RNF144B ANKRD1 GABRA3 SULF2 CNTN1 BNC1 KITLG SLC7A14 FOSL2 SLC46A3 HESX1 ARHGAP4 ADGRA2 BRSK2 IQSEC2 NBPF1 POU2F2 RGS2 CD44 SHISAL1 ANKRD33B PDE10A CTNS TMEM198 SERPINB9 ALPP GOLGA6A GRID2 LPIN1 C3orf70 RIOK3 ZNF521 NFE2 IL20RB SMOX AMOTL2 MAP3K10 GOLT1A ABCB4 SORBS2 CCDC80 TNFRSF1B ADAMTSL4 MDFI FAM167A UPP1 NIPA1 PPP1R3B SYT9 LPP SLC1A1 DDR2 ZNF185 CNR1 VAX1 GPR160 CAVIN1 TBC1D8 TMEM242 CTNNA3 MOCOS LIMS2 ALDH1A3 GFAP CA13 FOXA2 PPARGC1B DNAJC25 SLC7A6 CHST3 TXNDC11 COX19 PDE4B CBARP IRX2 TMT1B SCN4A FDXR ADM ZNF362 FOXP1 SLC9B2 CLHC1 PRSS23 PRSS16 GLCE RNF157 PCLO ADPRHL1 SCN3B HACE1 CDKN1C SH2D3A ZC3HAV1 ZNF493 C3orf62 EEA1 ADCY9 TXNRD2 PTGR2 DNMBP NPY2R ZNF621 TMEM64 SCFD2 PLEKHA7 NOL3 AKNA DENND3 SEMA3C FERMT1 GLIPR2 HDAC11 GPR108 SLC2A12 UTRN ARID5A ATP8B3 FRMD4A KLHL2 EDN1 SVEP1 CLCF1 SP140 CCNB1IP1 CDK6 SLCO3A1 VEGFA TRIM22 SASH1 CLCN4 U2AF1L4 ATF3 LDB2 FAM131B NEURL2 EMILIN2 MAP2K6 PCDH11X HSCB PLK2 LHFPL6 NFE2L3 PTHLH HSPB8 TRPC6 DOK3 CELF5 TMPRSS2 ADCY8 WTIP FOXL2 ARL4C TNS2 GPAM IQSEC3 SLC34A2 TRMT61A THRB GRAP TRIM16 POU3F1 DUSP10 ST8SIA2 HTR3A ZFAND2A RNF121 LGI1 WDR83 HTR7 MMP9 TRIB3 PPM1H USP53 KLHDC8A GPA33 TMEM18 C3orf52 CACNG7 CAVIN3 MYLIP AXL BGN GARIN1B SLC7A6OS GUCY1B1 ULK4 SLC26A2 PLBD1 HIVEP3 ERMAP STON1 VPS13C PTPRM SPSB2 SLC12A4 RUNX2 CREB5 BMP2 LRRN2 SMG1 LRRC4B PLCB2 SOX12 FAM171A2 SPINK5 SERPINF1 PCBD2 VAPB RAB40AL TNFRSF12A ZNF674 WLS IBA57 INKA1 PXK SYTL5 NRIP3 NRROS CTIF B4GALT6 SOX15 SCMH1 IRF2BPL POPDC1 KIAA0513 ELMOD3 AFAP1 IGFBP5 ELL2 SYS1 COL17A1 TMEM35A ABCA5 WHAMM SIRPA PDK3 SFXN5 SORCS1 KIFC3 STK40 SETD7 PEA15 SEC14L5 ADAMTS8 OBSCN FBXL13 COBL CAMK2D ILDR2 CEP120 MAP3K5 CACNA1B ZNF26 IER5L DHRS2 MGST2 UPF1 TMEM260 ITPKC CELSR3 CCDC18 ENTREP1 CNTNAP3 SH2D3C PYGM CYB561A3 CADM4 IKBKB GSDMD FAM13B KLF7 NYNRIN B3GALT5 CHST4 MGAT5B DGKQ RABEP2 LMNA C6orf141 PLCB4 P2RX4 HCN1 DACT1 ALCAM RSBN1L SLC19A3 EFHC2 TMEM132B MSRB3 DTX1 NECAB1 ADAP1 CLIP1 SLC43A1 PARP6 SLC35D1 SHISA9 ADAMTS9 SMIM24 EML5 CSRP1 PRUNE2 USP40 LTO1 JDP2 EGF P3H2 MED10 MAFF PDE4D TRPC1 LRRC37B ANXA1 ZNF251 ONECUT1 CREB3L4 SLC29A2 SIDT2 EMILIN1 AKAP7 SCUBE1 SLC2A11 SUSD5 MIB2 IFIT3 HSPA12B ICA1L MROH1 PARD3B MICAL2 FBXL2 TTC39A TOX2 BTBD17 HRC SLC39A8 DRC4 COL12A1 UTF1 RP9 PHF19 DLC1 VTI1A CHODL RYR2 CEP89 CSNK1G1 DMPK CD99L2 ULBP1 ANKS3 LCAT DOCK3 CEP126 PPP1R16B SEMA6D DENND2A HCN4 AFP ANO1 ID4 SLC1A4 SCG2 NRARP NDRG1 SYP OSMR NSUN7 SHISA2 LPL GREB1L SLC38A7 NT5C2 KRABD4 ZBED3 RAB6B DRAM1 LMCD1 CAV1 FOXB1 DPPA3 KIF26A CAPN13 IQGAP2 CER1 LETMD1 TRPA1 ZNF383 EDEM2 EXOC3L1 NFIB ZFP57 NBPF12 USP25 GAD2 RGS9 FZD5 NBPF3 RIPOR2 NEBL LAMB3 FGF2 CDHR1 MMP24 CPZ VEPH1 LOC102723996 ADM5 TTC9 EPHB2 FGF11 MAGEL2 TMEM169 BEND6 ACTC1 THEM6 IL18BP STXBP5L ARHGAP10 ZNF775 ITGAE ZEB1 DPYSL5 BCAR3 GDF11 LRRC55 PDLIM7 KIFC2 FAS BHLHE40 KLHDC7A SOCS2 MPHOSPH9 FAM110D CRLF1 FBN2 DYNC1H1 RTL5 VMA22 ZFP36L2 TRIM9 SPAG1 STK17A RAB3A PDGFB DUSP3 NUDT13 HSD11B2 LAMP5 ACHE GPRIN3 SEMA3F ICOSLG PARVA TMPRSS13 DDIT4 GLIPR1 SNX25 REV3L NQO2 ZFP41 TAGLN RHBDD2 ESPNL C10orf105 HEY1 TRIM39 TMBIM1 CLDN15 PTP4A3 ARHGEF15 IGFBP3 MVK PPP1R15A AGPAT3 CRYBB1 MKX AFF2 IGDCC3 MUS81 INHBE POPDC2 VGLL2 FGD5 JPH2 HECW1 TMTC1 LFNG ZBTB21 CTSK TMEM268 CMYA5 IL1A SLC43A2 TNRC18 GLB1L3 RAC2 PTPN21 IL6R CDKN2B ZBTB3 NOVA1 ATG4B FMNL3 KLF11 ALDH1L2 PPIE TOM1L2 GFRA1 BRINP1 PRODH BMAL2 PPARA KLHL14 TRAF3IP2 FAM219A ZNF101 SP4 ARHGAP11B KIF27 WHR1 POFUT2 TOLLIP DLEC1 NHSL1 NGFR SLC35F6 SCARF1 CYGB FUT9 C2CD2L INSC TMEM79 KIF13B PRPH2 EPDR1 UNC5C MYO7A ABTB3 BBC3 FEZF1 PRTG PTGES STX1B TSLP ZSCAN2 SERAC1 ALKBH3 CYP26A1 MAGI2 NSUN4 LAMP3 COL11A1 NRP1 TRPM7 P2RY1 PHLDB2 DUSP5 NRXN2 ZNF792 ZNF343 CHST8 CYB561 CCBE1 RBBP9 PACSIN1 NEDD9 DAAM2 DNAAF9 GREM1 GXYLT1 PRR5L GRIA4 SLC24A2 ANK1 PTPN14 MAML3 FNDC7 CDC42BPA CLMB RHOD TMT1A SOX14 FOSL1 MIMS2 MFAP3L ISLR TSLIG3C CHRNB1 UNC79 PID1 SPOCK2 NCR3LG1 GTF2H1 SMG9 ASTN1 STAC BACH2 FZD4 CDH6 GADD45G PCDHAC1 PFKFB4 PHLDA1 PDP1 BIK CAPS2 CXorf38 HPS1 SLC35D2 ADAMTS5 BTBD9 SH3GL3 ACACB PPP1R1B CDKN2AIP TM4SF18 DYSF TEAD3 OPTN LRRTM4 PARM1 PTPRN MMP19 RGS3 CDC42EP2 EMP3 PAPPA ZNF473 WIPF1 AIFM2 MEDAG GAS7 NAV3 LIMCH1 EEF2KMT TYW5 ZNF267 NIBAN1 PRH2 MYCL PRR3 SLITRK5 MAFB MED12L POLQ CH25H MIGA2 DDIT3 ARHGEF19 HAPLN1 LAMC2 PHTF1 KRABD2 SNX30 DNAH5 FAM86B1 GABARAPL1 JCAD ALPG GRM4 CMTM3 HRK PHF21B WNK4 DBF4B ACSS2 SLC38A12 ZNF654 GAL3ST1 LONRF2 SEPSECS GLT1D1 KCNMB3 FST C19orf25 ODF2L FGF19 LMO3 TNC TRMT10B CSDC2 RASSF2 ZP3 ARRDC4 ENG LZTR1 ZBTB7B IL23A SOX21 TXNL4B LDAF1 ERC2 TANC1 CLBA1 ANKDD1A TMEM231 SERGEF OGDHL GDF15 DTX4 NEK6 INHBA JAK2 FNDC8 SLC4A3 DOCK2 PDLIM2 RASD2 DMXL1 CDH24 KLHL13 UCK1 NME6 SNX24 VAV1 METRNL SPRN ATP1A2 OSBPL6 KCNE3 SUSD2 EFNB2 JUN ARFRP1 LEFTY1 CCDC141 STXBP5 SUSD4 CSPG4 PLXNA2 RASSF1 ITGB8 CNTNAP1 CERS1 APLN SYTL2 MCTP1 HS1BP3 TLE2 REM2 TRIM8 C2CD3 NOXO1 CFAP44 PLEKHG3 CD248 APOB MACC1 STARD8 VLDLR SLC16A5 POLR3C SYNM CNIH4 RAB3IP MORC4 IL2RB ERCC6L2 QRICH2 RHOH VDR CHST9 CRIM1 SPTB PKP2 FUT1 STK16 HEYL SLFN12 DCX SIT1 SLC66A1 TMC8 ANXA3 CUEDC1 KLF5 EMP2 C1orf116 MBNL2 HES4 IRAK4 RHOB SRXN1 DOK1 RCAN1 FSD1L CDC42EP1 NCOA7 CAV2 SMAD7 TAOK3 ZNF391 PAG1 MGAT3 LEFTY2 DPEP1 PPCDC NPTX1 GDF3 CORO2A PRKAB1 FOXJ1 HGSNAT PADI2 GRHL3 SRGAP3 CADM2 OVOL1 PLCB3 SIPA1L2 BDNF ELOVL7 KCNT2 BAG1 TNK1 ATP1B2 SNAP25 BMF ALPK2 KIAA1217 CXCL14 GJA4 AP5S1 GADD45A SPTBN2 CNMD PRNP MRGPRF FNDC4 MMRN2 SEZ6L PCNT CHAC1 PKDCC LCK GALNT13 REEP4 CD79B SLC36A4 SULF1 FAXDC2 HLA-E ANKMY1 FOXL2NB LIPG TRAIP ST3GAL1 SLC6A9 DTNA CHD9 FOXI2 SESN2 CDA CLDN4 CES2 ADAMTS3 CNN1 JPH4 RAD51D HMGN5 HPDL RIPK1 THBS1 THSD4 MAPK10 DENND5B ETV1 ODR4 TRMU ADAMTS4 BMP4 DLK1 EXPH5 NAXD ADAMTS17 PNMA2 MLXIPL ATF5 NEURL1B ULK2 GATA3 AXIN2 CFAP69 GABBR2 NECAB3 MXD1 RASGRP4 PLAAT5 BCL2 FGFR3 IFFO2 CCN1 MAB21L4 DCUN1D2 BLTP3A ANKRD26 MAP1B ADGRG5 TCTA ABCC10 CTH AP3M2 CDH2 PPP3CA NRP2 ZNF875 SCN8A ZNF75D ZSWIM3 C1R DPPA2 MLPH TMC1 CHRNA9 ABHD4 FOXO4 CALCA THBS2 CACNG4 TWIST1 PCDH11Y ACTA1 BCL11B MPP2 SHB LGALS3 RABGAP1L ARMC7 ABCG1 IL17C DEPDC7 ZBTB38 RFNG DNASE2 CORO1A TTLL7 RBM24 KCTD7 LINGO1 COL13A1 MAN2A2 CCDC30 AIF1 ICAM3 CEND1 TRIM6 MEIS3 MZF1 CDKN1A HUS1 GOLGA6L4 CCN2 GPT2 MLKL NRK CHGA BRF2 ISL2 CPEB2 KIF21B STARD9 CAVIN4 SLC7A11 NAT9 DXO INSM1 RAPH1 ME1 DLX5 UBE2QL1 CRIP2 BEST1 TIAM2 NLE1 PHLDA3 KLF6 MYOF TMEM167B F2RL2 NLGN3 ALKAL2 MTCL1 CTDSP1 CRB2 AGO4 ADM2 NPPB GCNT4 TPCN2 PDRG1 G0S2 TMEM101 CEP162 LPXN STX1A DCAF12L1 TBC1D9 FAM86B2 SPATA18 CNTNAP3B DUSP8 ACTG2 NTNG1 CMKLR1 NUPR1 ZNF577 LCP1 PDLIM3 TMEM88 MYLK PHC2 ARSJ SFXN3 TTBK2 HMCN1 SETD4 PRKAA2 RHBDD3 SLA NMT2 TUFT1 ICAM1 ZFHX4 ITFG2 DUSP4 RPS6KA2 LAMA5 FILIP1 COL8A1 TENM1 KIAA0319 AHI1 NTS ITM2A PLAU SELENBP1 TNXB SPRY3 TNFRSF19 MCAM ST8SIA3 SGMS2 CFTR NEDD4 TMEM182 AJUBA BACE2 HMX2 TMEM63C PODXL2 KCNK10 SPP1 ELN PCED1B CACNB1 SH3YL1 RIMS2 TBC1D22A ZNF550 COL9A3 DDAH1 MAP1A TANGO2 MBOAT1 RASA3 KCNF1 PRMT2IP SERPINE1 TNFRSF10A ONECUT2 PNPLA3 NR4A1 RORA NEK8 TOGARAM1 PDE3A ZNF160 NFKBIB SYT13 HUNK SERPINB8 ACAP3 TMEM234 PLCL2 NACAD ZNF418 CNIH3 FBN1 SLC36A1 SOCS3 ALDH1A1 B4GALNT3 TTC29 DOHH SYT6 NFAT5 MYORG THAP9 DDX51 SLITRK6 TFAP2C FLNC CAMK2G RASGRP2 EVC FBLN2 VGLL3 FAM124A GAB2 GDPD5 RELT AHNAK EFNA5 FLT1 IL11RA LATS2 SAMD4A WWTR1 ZDHHC22 PAPPA2 GUCY1A2 FAXC TBL2 AIRIM FKTN FYRD1 DYNAP FAM149A PMM1 LAYN VILL LRRC37A3 COL2A1 CAPRIN2 CPT1A CCDC150 PRKAG2 ABCA1 PDCD1 FBXO44 RAB40A SULT4A1 RASGRF2 LRATD2 SPIB MAOB FJX1 MPPED2 ERCC8 DCLRE1C PLEKHA2 P4HTM SCN1A CRYBG2 RBMS3 PAQR8 HPCAL1 SSH3 ZSCAN32 DNER TOP6BL DNM3 TESC DUT ENKD1 GLYCTK ISYNA1 TAC1 RCAN2 LIX1 RBMS2 NDN VGF ARRDC3 DNAJB2 PALLD NAPB ATP2A3 MOV10 MAPKBP1 MX1 FHOD3 ATP1A3 PRKAB2 HS3ST3A1 DOCK5 CDH13 VIM DUSP12 MSX2 NUAK2 MYO1F IQUB TSC22D3 PHACTR2 RAB31 PDGFRA NRG1 KBTBD7 GJB2 SLFN11 LCTL PEX5L MNMIP1 TUBB4A ZNF154 ADAMTSL1 AP5Z1 CRABP1 MAMDC4 THNSL2 RFTN1 UPF3B IGHMBP2 TLL1 MAPK12 MTMR10 IRF9 AKIP1 PDE8A GADD45B PDGFRB TLR4 MAGEE1 CPLANE1 FHIP2B CSRNP1 RAB11FIP1 ZNF44 C8orf58 MACF1 C9orf85 NEXN ACER3 SARDH MYL7 PRKG1 POMZP3 LGALS12 ITGA3 ARRDC2
Column: mmc3.xlsx-Sheet1-gene_symbol
Caption: in either downstream exon junction (dEJ) frequency or 3′ UTR length (Figure S2C and **Table S2**)  Table S2. RNA-Seq Analysis: NMD Features of Differentially Expressed Transcripts in siUPF1-Treated Cells, Related to Figure 2

Genes (1242): GOLGA6A DNAH5 IER5L EXOC3L1 IL2RB NPPB ATP1A2 SPIB TEAD3 KIF26A TMEM64 CMTM3 MKX TRPM7 STARD9 CEP89 LCK MROH1 PKP2 FGF2 TRAIP CCDC18 CD248 TFAP2C LPL SOX21 ITGB8 AIF1 CCN2 DTX4 GALNT13 UPF1 MAP3K10 HTR7 SLITRK6 TNFRSF1B PLCB4 RAB11FIP1 TOX2 EPDR1 PHF21B C2CD3 PTHLH ZNF251 EFNA5 MMP19 TAC1 SLC36A4 NYNRIN CBARP MPHOSPH9 MTCL1 ARID5A KLHL14 PPIE HIVEP3 CLIP1 MLPH DTX1 COX19 ONECUT2 CHST9 C6orf141 THRB SYTL5 PAPPA SCN1A BIK CEND1 HEYL RTL5 COL2A1 SCN8A TXNRD2 DLX5 ADAMTS8 FOSL1 ZNF654 PFKFB4 LMCD1 VAX1 DDIT4 SESN2 ELOVL7 ZSCAN32 STX1A GLT1D1 FZD4 CPEB2 LATS2 CCNB1IP1 LETMD1 TTLL7 STK16 IGFBP3 MAGI2 SERPINB8 GABBR2 BMP4 ZNF493 PCED1B PHLDA3 INSC STXBP5L CTH CCBE1 TRMT61A ANK1 NEK8 VTI1A MRGPRF CLCN4 SCMH1 CEP126 DXO AFAP1 SPRN ZNF362 TRIM9 EMILIN1 PDGFRA PDRG1 PRUNE2 PDK3 TMC1 RAB6B BCL11B SLC2A12 SLC24A2 ICAM1 KIAA0319 HSPA12B DOK3 CUEDC1 DCLRE1C P2RY1 MIB2 VEPH1 PAPPA2 TXNL4B RASA3 RP9 MBOAT1 DUT CHODL AHI1 ZNF775 EDEM2 TOGARAM1 BCL2 RNF144B FEZF1 SMOX FHOD3 GLIPR1 MAP2K6 SYT13 OPTN PRR5L ATF3 DNAAF9 RFNG RYR2 KRABD4 COL12A1 MYO7A ISLR CACNG4 ACTC1 BEST1 IBA57 HTR3A GAS7 SLC43A2 ZBTB38 CDC42EP1 CDH6 NCOA7 LAMA5 GPR160 PEX5L EXPH5 IQSEC3 COL8A1 CHRNB1 SLC2A11 SRGAP3 POLR3C NTNG1 CACNG7 NEXN ADCY9 HCN4 DNAJC25 FOXI2 TMEM79 RIPOR2 TOP6BL KLF11 ODR4 ENKD1 PACSIN1 FYRD1 MCTP1 RBMS3 KIF21B MYL7 PXK ALPK2 SHISA2 CHAC1 ADM GATA3 KCTD7 RASD2 LTO1 BBC3 PLCL2 NIBAN1 PCDHAC1 SLC19A3 TWIST1 ANKMY1 ITM2A RNF121 KLF5 SLC38A12 NSUN4 PARVA RGS9 NEURL1B NUPR1 ABCB4 CACNB1 PDE4D PLEKHA7 SYT9 MAN2A2 CFAP69 IFIT3 ZNF343 GXYLT1 DMXL1 ATP1B2 SYP MORC4 GLIPR2 SEC14L5 HUS1 C19orf25 ARRDC3 B4GALNT3 SH3YL1 RPS6KA2 TLR4 PDGFB LPIN1 LPP RGS3 SLC7A6OS IFFO2 ZNF577 SP140 TRMU PHTF1 PPM1H SARDH NGFR DLEC1 LDAF1 FERMT1 TMEM63C SPTB AIRIM ARL4C PALLD TRIB3 LZTR1 CDHR1 GABARAPL1 PLAU GLYCTK SLC7A6 IL20RB RBMS2 SIRPA ERCC8 RIMS2 LAMB3 COL17A1 FILIP1 VMA22 BDNF DACT1 HGSNAT GADD45G PTPN14 SLC35D1 PRNP WNT3 PRKG1 BAG1 PRH2 MBNL2 TIAM2 TUBB4A SIDT2 SYT6 MAB21L4 HECW1 CAV2 KIAA1217 ITGAE P4HTM MSRB3 ABCC10 PRPH2 ALCAM GDF3 AP3M2 INSM1 FOXO4 SNX24 THAP9 MIGA2 KIFC3 SLC39A8 FAM149A GSDMD COBL DOCK2 SLC26A2 PLEKHG3 NR4A1 AXIN2 ZFP41 TYW5 GOLGA6L4 ZNF674 UPF3B MPPED2 MAML3 APLN TRMT10B UNC5C PRKAB2 LAYN PODXL2 TRPA1 WNK4 ALPG P3H2 TMEM182 CORO2A NRK ANXA1 CNIH3 CRIP2 HESX1 KCNMB3 SLFN12 MGAT3 LCTL MAPK12 CEP162 UBE2QL1 GAB2 PCBD2 CREB3L4 KCNT2 SORCS1 EMP2 CNTN1 TOLLIP ACHE FAM124A CXCL14 RSBN1L BACE2 JUN NRP2 CAPRIN2 FOXP1 LIX1 DDAH1 DAAM2 SEMA3C POFUT2 JPH2 PARD3B ATP1A3 INHBE SOX12 SLC9B2 RASGRP2 LRRC4B PDE8A CAVIN4 HEY1 NEDD4 DBF4B ALKBH3 GLCE PHC2 B3GALT5 TRIM8 TMEM18 SLC66A1 MLXIPL PTPRN BRSK2 TMEM268 PPP1R1B ARHGAP10 SERGEF KLF6 SLC36A1 ITPKC MACC1 SETD4 WTIP ZNF418 KCNK10 SULF2 TBC1D8 UNC79 TANC1 JCAD NLE1 NBPF1 FGF19 ZNF160 REV3L CDKN1A IQSEC2 TMT1A ADAMTS4 HMX2 DMPK THBS2 PTGES PCNT AP5S1 FOXA2 PPP1R16B PCLO WIPF1 ADGRA2 NOL3 CLCF1 SHB IGHMBP2 CSNK1G1 TMTC1 SH2D3A AIFM2 SOX15 CYB561 ZNF185 ULK2 SOCS2 NOXO1 SRXN1 ADAMTSL1 GUCY1A2 CLHC1 PPCDC PHACTR2 ERMAP KLHDC8A BTBD17 NDRG1 SYTL2 PHLDB2 PDGFRB CADM2 FNDC4 NME6 CDKN2B CHST4 ANXA3 RAC2 NDN PLAAT5 VGF AXL AFF2 SLC1A4 SGMS2 HSPB8 JDP2 CD44 NPTX1 FBN1 SLC16A5 FUT1 LAMC2 PNPLA3 CHRNA9 TTC9 FBLN2 ANKRD33B RAD51D DYNC1H1 ODF2L GRM4 GDF11 POPDC1 CSRP1 NAXD NAT9 EML5 ZC3HAV1 NEDD9 CTNNA3 SMIM24 ARRDC2 SEMA6D TTC39A CAVIN3 RASGRP4 ADAMTS17 PHLDA1 FAM219A CELSR3 GUCY1B1 NEURL2 HAPLN1 NEBL HLA-E C1R SCUBE1 DDIT3 TNC ANKRD26 IRAK4 ADM5 TNRC18 SP4 ALDH1A1 MAPKBP1 PAG1 ACAP3 MDFI ARHGAP4 SSH3 ZFHX4 WLS VILL SERAC1 CALCA ARHGEF15 BCAR3 MAMDC4 THEM6 TRIM6 SLC29A2 SLC35F6 LHFPL6 FNDC7 CDC42BPA ARSJ GLB1L3 FAM13B SEMA3F NECAB3 RCAN1 FAM171A2 IL23A STAC NFIB HRK ETV1 TTBK2 ST3GAL1 SOCS3 MAGEE1 PTPRM POU2F2 AJUBA TUFT1 CCN1 GJB2 ELL2 SH2D3C ADGRG5 HPCAL1 STK40 TMEM198 INKA1 APOB HACE1 SCARF1 ABHD4 GFRA1 DLK1 PPARGC1B G0S2 FRMD4A TMEM101 CADM4 WHR1 MAPK10 CTSK GREM1 TMC8 BRF2 EMILIN2 FOXL2NB CLBA1 LCAT DLC1 HES4 LGALS3 ADAP1 ONECUT1 CHD9 MOCOS CPT1A SLC34A2 MAFF DDR2 TNS2 TESC EDN1 DUSP4 SERPINE1 POLQ NQO2 RUNX2 SPOCK2 SULT4A1 ZSWIM3 SETD7 PRTG FNDC8 LRRC37A3 ZNF875 PRKAG2 RASSF2 NEK6 EGF CFTR C3orf62 PRMT2IP BACH2 RAB3A SUSD5 ST8SIA2 ZNF473 SHISAL1 MPP2 LRRC37B FOXJ1 FOXB1 RAB3IP NOTCH2NLA DPPA3 VIM ANO1 BLTP3A PRKAB1 GARIN1B NRP1 VDR CYGB TSC22D3 PLCB3 LEFTY2 DCAF12L1 CLDN4 PLCB2 RNF157 RHOH DPEP1 CSPG4 GADD45A FAM131B DUSP12 B4GALT6 MXD1 ARRDC4 PDCD1 ZNF391 MAP1B TMEM260 SLA PDE10A CPLANE1 TRIM16 RABGAP1L LEFTY1 CREB5 MCAM SLC1A1 IGFBP5 VEGFA DNMBP RIOK3 SAMD4A MYLK FJX1 MYLIP SMG1 MUS81 MMP9 AGO4 DCUN1D2 TMEM169 PNMA2 ARFRP1 NOVA1 CCDC30 KLHL13 LPXN TNFRSF12A ERC2 CORO1A TOM1L2 SORBS2 TRIM22 PARP6 TNFRSF19 RHBDD2 PDLIM3 PLXNA2 GPA33 CSDC2 CFAP44 FGD5 OVOL1 BGN SMAD7 TLE2 LDB2 AFP AHNAK MYORG WDR83 MIMS2 MACF1 PDE4B TSLP JAK2 USP53 PAQR8 CDC42EP2 DTNA TTC29 CELF5 NFE2 USP25 ATG4B POU3F1 RAB40A GRIA4 SYS1 CAV1 NCR3LG1 SLC35D2 ATP2A3 KIAA0513 SHISA9 CNTNAP3B SLC7A11 MAP1A UCK1 SVEP1 TNK1 GAD2 ASTN1 NACAD GABRA3 CCDC141 RELT TMEM88 NUAK2 ZNF101 CLDN15 TM4SF18 GDPD5 SASH1 THBS1 PCDH11Y SFXN5 U2AF1L4 TAGLN LRRC55 QRICH2 PARM1 CNTNAP1 C1orf116 PDLIM7 BEND6 IRF9 ZEB1 KRABD2 SLCO3A1 HPS1 SIPA1L2 DRAM1 CNMD NFE2L3 OSBPL6 IL1A STX1B MYO1F DOK1 EFHC2 WHAMM ALDH1L2 ERCC6L2 NMT2 PTGR2 MAP3K5 KIFC2 RASGRF2 STK17A ALDH1A3 DYNAP OBSCN CDKN1C FMNL3 SOX14 PLEKHA2 SPN MGST2 GTF2H1 MGAT5B PEA15 TMPRSS13 LIPG METRNL ABCA5 NBPF3 CAMK2D GREB1L ABCG1 IL6R CAPN13 BMF MSX2 TNXB CRIM1 RHOB HMCN1 SNAP25 CERS1 LINGO1 ZNF383 LIMS2 RFTN1 ULBP1 FDXR EEF2KMT DNER RIPK1 DNASE2 LRRN2 ZNF521 C8orf58 ILDR2 TAOK3 EVC DENND5B CHST3 SLC4A3 ARHGEF19 ZFAND2A FAXDC2 TLL1 COL11A1 ZDHHC22 KIF27 SLC43A1 CAPS2 MMP24 FGF11 USP40 AP5Z1 CRYBG2 TRPC6 REM2 NIPA1 MED12L CD79B NRIP3 MLKL CLMB HUNK GOLT1A PPP1R15A PRSS23 STARD8 SNX25 CNR1 POPDC2 NRROS PPP3CA MMRN2 BNC1 DPPA2 GPR108 FLT1 PRKAA2 LMO3 MVK CHST8 ULK4 MICAL2 VGLL3 DOCK3 FGFR3 PTPN21 IGDCC3 KBTBD7 DNAJB2 CSRNP1 AGPAT3 MX1 ABCA1 DYSF LFNG SUSD4 GADD45B MOV10 VPS13C WWTR1 FLNC HS1BP3 GFAP RBBP9 C3orf70 NTS CYB561A3 NECAB1 PHF19 BRINP1 TMEM234 MAFB MNMIP1 GJA4 RASSF1 ZFP36L2 SUSD2 TBC1D9 CH25H VAPB HSD11B2 FAS PYGM P2RX4 ZNF26 NT5C2 PKDCC ADAMTS3 MAOB TMEM35A IQUB FKTN RAB31 PTP4A3 ANKS3 SEZ6L PPP1R3B IKBKB DENND3 FBXO44 COL9A3 DHRS2 RABEP2 GRHL3 TRPC1 BTBD9 KIF13B LRRTM4 GDF15 ENG SYNM NSUN7 ME1 PLK2 TMBIM1 AKIP1 SIT1 NUDT13 CDKN2AIP SCN4A CTDSP1 SLC6A9 PRODH TMEM167B IL11RA RAB40AL NFKBIB SPTBN2 ATP8B3 SPP1 GRAP DUSP10 PDP1 RAPH1 GRID2 EFNB2 PLBD1 KLHL2 ACACB AKNA REEP4 CTNS DOHH KLF7 IL17C ADM2 ACTA1 LCP1 FZD5 MEDAG IRX2 CAMK2G ZBED3 CHGA TMEM242 MEIS3 ADAMTS5 BHLHE40 CES2 CDK6 ELMOD3 RGS2 TBC1D22A ZNF44 PPARA PRR3 LMNA ADPRHL1 SLFN11 KCNE3 FAXC ZNF154 DOCK5 MED10 HSCB TENM1 DUSP3 SELENBP1 FUT9 CRYBB1 PADI2 ZSCAN2 FOSL2 TANGO2 ENTREP1 VLDLR ST8SIA3 SCFD2 STXBP5 HDAC11 HS3ST3A1 IRF2BPL VAV1 CDA STON1 TMEM231 TMT1B ADAMTS9 FSD1L SULF1 TRIM39 ZNF550 FHIP2B EMP3 CACNA1B RHBDD3 ZP3 KITLG SPRY3 SLC46A3 CPZ DGKQ HMGN5 ZNF267 ARMC7 FST SCG2 SFXN3 SPINK5 CDH2 CDH24 GCNT4 CDH13 SPATA18 MYCL ANKDD1A ICA1L CMYA5 AMOTL2 UTRN PMM1 ADAMTSL4 ZFP57 ISYNA1 ESPNL NAV3 NPY2R FBXL2 ABTB3 CXorf38 GPT2 SMG9 CNN1 ZNF621 ITGA3 PRSS16 JPH4 FAM167A C2CD2L ALKAL2 MTMR10 COL13A1 SEPSECS CRLF1 ISL2 F2RL2 FAM110D THNSL2 TSLIG3C SNX30 OSMR BMAL2 TCTA ZNF75D NRARP KLHDC7A CAVIN1 C9orf85 FAM86B1 SPSB2 RBM24 ELN ACER3 ATF5 NHSL1 PDLIM2 CMKLR1 CA13 GAL3ST1 CEP120 ACTG2 ICOSLG DEPDC7 EEA1 SLC38A7 ZBTB21 BMP2 AKAP7 GPRIN3 LONRF2 TNFRSF10A HPDL SLITRK5 NBPF12 ALPP TRAF3IP2 MFAP3L ADCY8 IL18BP LAMP3 NRXN2 ANKRD1 UTF1 TPCN2 RCAN2 CTIF C10orf105 LGI1 CCDC150 ID4 EPHB2 VGLL2 GPAM TXNDC11 CRB2 DPYSL5 DENND2A FBXL13 CYP26A1 PID1 PDE3A RORA CCDC80 NFAT5 INHBA SERPINF1 FAM86B2 ZNF792 C3orf52 LRATD2 NRG1 TBL2 SERPINB9 DNM3 ZBTB3 OGDHL ICAM3 IQGAP2 ZBTB7B DDX51 TMEM132B DUSP5 LAMP5 DCX DUSP8 FOXL2 MYOF CRABP1 NLGN3 POMZP3 HCN1 SLC12A4 SPAG1 MZF1 LGALS12 ACSS2 ITFG2 THSD4 HRC LIMCH1 SLC7A14 NAPB RHOD DRC4 KCNF1 CNIH4 MAGEL2 CER1 FBN2 TMPRSS2 UPP1 CD99L2 SH3GL3 SCN3B
Column: mmc3.xlsx-Sheet1-gene_id

Paper: PMC4912386 (part 3 of 3)
